Paper: PMC9886283 (part 10 of 238)
Gene lists read by software from the paper's tables and supplementary files (Rummagene). Names were converted to human gene symbols, whatever the organism studied; row order is not kept.

Column: Table1.XLSX-target_module_up_symbol-Unnamed_165
Caption: Click here for additional data file
Genes (2499): A2M ABCA5 ABCA7 ABCC10 ABCC5 ABCC6 ABCC8 ABCE1 ABCF2 ABCF3 ABHD10 ABHD17A ABHD2 ABHD3 ABHD4 ABHD6 ABLIM3 ACAA1 ACACA ACAD10 ACAT1 ACKR3 ACLY ACOT11 ACP1 ACSL1 ACSM3 ACTC1 ACTN3 ACTR6 ACVR2A ACVRL1 ADAM10 ADAM11 ADAM17 ADAM19 ADAM30 ADAM8 ADAM9 ADAMTS3 ADAMTS5 ADAMTS6 ADAP2 ADARB1 ADARB2 ADAT1 ADCY2 ADCY6 ADCY7 ADCY9 ADGRB1 ADGRB2 ADGRB3 ADGRE2 ADGRE5 ADGRG1 ADGRG2 ADI1 ADISSP ADNP ADO ADPRH ADPRM ADRB1 ADRB2 ADSS2 ADTRP AEN AFTPH AGFG2 AGGF1 AGPAT1 AGR2 AHDC1 AHNAK2 AIDA AK1 AKAP13 AKAP3 AKAP8 AKAP8L AKR1B10 AKR1C3 AKTIP ALAS1 ALCAM ALDH7A1 ALDH8A1 ALG5 ALMS1 ALOX15B ALOX5AP AMBRA1 AMDHD2 AMPD1 AMPH AMT ANAPC5 ANGPTL2 ANKLE2 ANKMY1 ANKRA2 ANKRD1 ANKRD10 ANKRD46 ANKS1A ANP32A ANP32B ANP32E ANPEP ANXA11 ANXA3 ANXA4 ANXA5 ANXA7 AOC3 AP1G1 AP1S2 AP4E1 AP4S1 AP5M1 AP5Z1 APBB2 APBB3 APC2 APEH APEX1 APH1B API5 APLP1 APOBR APOC1 APOE APOOL APP ARF1 ARF5 ARFGEF1 ARFGEF2 ARGLU1 ARHGAP45 ARHGDIA ARHGDIG ARHGEF11 ARHGEF2 ARHGEF4 ARHGEF5 ARID4B ARL15 ARL4C ARL6IP1 ARL6IP4 ARL8B ARMC1 ARMC9 ARMCX3 ARMCX4 ARNT ARPC2 ARSD ART4 ASB8 ASB9 ASIC1 ASNS ASNSD1 ASS1 ATAT1 ATF1 ATF4 ATF7IP ATG14 ATG4A ATG4B ATN1 ATOSB ATP1A1 ATP1B3 ATP2C1 ATP5F1C ATP5IF1 ATP5MC2 ATP5ME ATP5MJ ATP5PO ATP6V0E1 ATP6V0E2 ATP6V1A ATP6V1H ATP7A ATP9A ATPAF2 AUH AURKA AURKAIP1 AURKB AUTS2 AXIN1 B2M B3GALT2 B3GALT4 B3GNT2 B4GALT4 B4GALT7 B4GAT1 BABAM1 BAG3 BAIAP2 BANF1 BANP BASP1 BATF BAZ1A BBLN BCL2 BCL2A1 BCL9 BDH2 BDNF BECN1 BEX3 BEX4 BFAR BICRAL BID BIRC5 BLMH BLTP2 BMAL1 BMP4 BNC1 BPNT2 BRCA1 BRD8 BRSK2 BRWD1 BSN BTBD1 BTN3A2 BTN3A3 BUB1 BUB3 BUD23 BUD31 BZW1 BZW2 C10orf88 C11orf21 C1QA C1QTNF1 C1RL C1orf115 C1orf54 C2CD2L C3orf18 C5 CAB39L CABP1 CACFD1 CACNA1C CACNB2 CACNB3 CACNG2 CACNG3 CAD CADM1 CADM3 CALCOCO1 CALML4 CALY CAMK1 CAMK1G CAMK2N1 CAMK4 CAMKV CAMLG CAMSAP2 CAND2 CAP1 CAPG CAPN10 CAPN11 CARD9 CARM1 CARTPT CASC3 CASP10 CASP6 CASP7 CASP9 CBFA2T2 CBLL1 CBR3 CBR4 CBX3 CCDC134 CCDC177 CCDC92 CCIN CCL20 CCL4 CCL8 CCNA1 CCNA2 CCNC CCND1 CCNF CCNJ CCR4 CCT4 CCT6A CCT7 CD151 CD160 CD1E CD2 CD200 CD247 CD28 CD2BP2 CD300C CD302 CD320 CD36 CD4 CD55 CD58 CD79A CD81 CD83 CD86 CDC123 CDC14B CDC23 CDC25A CDC25B CDC42EP3 CDCA3 CDCA4 CDCA8 CDH1 CDH10 CDH11 CDH13 CDH3 CDH5 CDIP1 CDK19 CDK20 CDK2AP2 CDK3 CDK5R1 CDK5R2 CDKAL1 CDKN2D CDKN3 CDON CDS2 CEBPD CEBPZ CELF1 CENPQ CEP112 CEP162 CEP164 CEP57 CEP63 CEP72 CEP97 CERT1 CES1 CFAP410 CFAP44 CFAP69 CFD CFI CFLAR CHCHD7 CHD5 CHEK2 CHI3L1 CHIC2 CHKB CHMP7 CHN1 CHRNA10 CHRNB1 CHST1 CHST15 CHST8 CHSY1 CIAO3 CILK1 CIRBP CIRSR CKAP2 CKLF CKMT2 CLBA1 CLCN5 CLDND1 CLEC16A CLEC2D CLIC1 CLIC4 CLINT1 CLK3 CLN5 CLN8 CLTA CLTCL1 CLUH CMA1 CMC2 CMPK1 CMTM6 CNGA1 CNIH3 CNIH4 CNKSR2 CNOT7 CNPY3 CNTN2 COA1 COA3 COL15A1 COL6A3 COL8A2 COL9A2 COL9A3 COLGALT2 COLQ COMMD4 COMMD8 COPB1 COPS6 COQ10B CORO1C CORO2A COX11 COX6C COX8A CPEB1 CPED1 CPLANE1 CPNE3 CPSF4 CPSF7 CPVL CRB1 CREBZF CRHR1 CRIP1 CRIP2 CROT CRTC1 CRY1 CRYAB CSE1L CSF1R CSGALNACT1 CSK CSNK1A1 CSNK1G1 CSRNP2 CST3 CSTB CTAGE9 CTC1 CTCF CTDP1 CTF1 CTLA4 CTNNA1 CTPS1 CTR9 CTSL CTTN CUEDC2 CUL3 CUL4A CUL7 CUL9 CUTC CWC25 CXXC4 CYB561 CYB5R1 CYP26B1 CYP3A5 CYP46A1 CYP4F12 CYP51A1 CYRIA DAG1 DAGLA DAPK2 DARS1 DAZAP1 DBF4 DBF4B DCAF15 DCAF4 DCBLD2 DCPS DCTN5 DCUN1D2 DCXR DDAH2 DDN DDOST DDR1 DDX18 DDX19A DDX25 DDX43 DDX5 DEAF1 DECR1 DECR2 DEK DEPDC5 DFFB DGKI DGLUCY DHCR7 DHDDS DHODH DIMT1 DIP2A DIPK2B DIS3 DLC1 DLD DLGAP1 DLK2 DMAC2L DMPK DMXL1 DNA2 DNAH6 DNAJA2 DNAJB1 DNAJB2 DNAJB6 DNAJC15 DNAJC28 DNAJC3 DNAJC8 DNAJC9 DNAL4 DNALI1 DNM2 DOLK DOP1A DPEP1 DPF1 DPM1 DPP6 DPYSL3 DPYSL4 DR1 DRAM1 DRC11 DRC9 DRICH1 DSCC1 DSG2 DTX3 DTX4 DUOX2 DUS2 DUSP22 DUSP4 DYM DYNLT1 DYRK1A DYRK1B DYRK3 DYRK4 E2F2 E2F4 E2F8 EBNA1BP2 EBP ECD ECE1 ECHS1 ECM2 ECPAS EDAR EDN3 EEF1A1 EEF1AKMT3 EEF1B2 EFCAB11 EFHD1 EFNA3 EFNA5 EFR3A EFR3B EFS EGF EGLN3 EGR2 EHBP1L1 EHF EI24 EIF2AK3 EIF2S2 EIF3B EIF4A1 EIF4A3 EIF4EBP1 ELAVL1 ELF1 ELK3 ELOC ELOVL2 ELOVL6 ELP5 EMC7 EMC8 EMC9 EMD EML1 EML2 EMP2 EMSY ENOSF1 ENPEP ENTPD6 ENTREP1 ENTREP2 EP400 EPAS1 EPB41L2 EPB41L4A EPHA1 EPHA4 EPHB1 EPHB2 EPM2A EPN2 EPN3 EPS15 EPS8 ERAP1 ERBB3 ERCC1 ERG28 ERGIC3 ERICH1 ERLIN2 ERN1 ERO1A ERO1B ERP29 ESPL1 ESRP2 ETFDH ETS2 ETV6 EVI5 EVL EXD2 EXOC3 EXOC7 EXOSC7 EXOSC8 EXOSC9 EXTL3 EYA3 EZH2 F13A1 F3 FAAH FABP6 FADS1 FAF1 FAM114A1 FAM120A FAM131B FAM13A FAM162A FAM174B FAM174C FAM20B FAM216A FAM222B FAM8A1 FAR2 FARP1 FASTK FASTKD4 FBXL12 FBXL7 FBXO28 FBXO38 FBXO41 FBXO42 FBXO46 FBXW11 FCGR2B FCRL2 FDPS FEZF2 FFAR3 FGD6 FGF13 FGFR2 FGL2 FHIP2B FICD FIG4 FKBP10 FKBP3 FKBP4 FKRP FLG FLOT2 FLRT1 FLT1 FMO3 FMO4 FNBP4 FNDC3A FNDC3B FOLR3 FOXJ3 FOXK2 FOXN1 FOXN2 FOXN3 FOXO4 FOXP3 FPGT FRG1 FRMPD4 FSD1 FUS FUT1 FXYD7 FZD1 FZD5 G3BP2 GAA GABBR2 GABRA4 GABRA5 GABRB3 GABRG3 GABRP GAD2 GADD45A GAL3ST1 GALK1 GALK2 GALNT1 GALNT12 GALNT3 GALT GAS6 GATA6 GATD3 GBX2 GCAT GCC2 GCDH GCHFR GCK GCKR GCLC GCLM GDAP1 GDAP1L1 GDE1 GDPD5 GEMIN2 GET1 GFER GFOD1 GGH GGNBP2 GID4 GID8 GINS3 GIPC1 GIT1 GLCE GLG1 GLI2 GLI3 GLOD4 GLRB GLRX2 GLRX3 GLRX5 GLS GLS2 GLT8D2 GMDS GMFB GMFG GMNN GMPPA GMPR2 GNA15 GNAI1 GNB2 GNG12 GNG13 GNG4 GNG5 GNG7 GNL3 GNL3L GNRH1 GOLGA1 GOLGA7 GOLGB1 GOLM1 GOLPH3L GOLT1B GOSR1 GPAA1 GPATCH2 GPATCH2L GPC1 GPD1 GPER1 GPHN GPN2 GPN3 GPNMB GPR107 GPR132 GPR137 GPR157 GPR87 GPRASP3 GPRC5C GPRIN2 GPT GPX3 GRAMD2B GRIA2 GRIK1 GRK3 GRK4 GRK5 GRM1 GRM5 GRPEL1 GSE1 GSPT1 GSR GSS GSTM5 GSTZ1 GTF2A2 GTF2B GTF2E2 GTF2H4 GTF3C5 GTPBP2 GTPBP4 GTPBP8 GUCY1A1 H2AX H2AZ2 H2BC21 H2BC9 H3-3B HABP4 HACD1 HACD2 HADHA HAPLN2 HARS1 HAUS4 HAUS5 HAUS6 HBB HDAC1 HDAC6 HDDC2 HDHD5 HEATR3 HECTD3 HELZ HEMK1 HERPUD1 HES2 HGF HIF1AN HIF3A HIPK2 HJURP HK2 HK3 HLA-DPA1 HLA-DRA HLA-F HMGB1 HMGXB3 HMMR HNRNPAB HNRNPC HNRNPD HNRNPF HNRNPUL1 HOMER1 HOMER2 HOXA2 HOXA3 HOXB9 HOXC6 HOXD3 HPCA HPGDS HPRT1 HPS1 HRK HS2ST1 HS6ST1 HSD11B2 HSF1 HSF4 HSPB3 HSPD1 HTATSF1 HTR1E HYAL3 HYAL4 HYOU1 IARS2 ICE2 ICMT ID1 ID2 IDH3A IDO1 IER2 IER5 IFIT5 IFITM2 IFNGR1 IFT22 IFT38 IGF2R IGFBP7 IGHMBP2 IGSF9B IKBKB IKBKG IKZF1 IKZF2 IKZF3 IKZF5 IL13RA2 IL15 IL17RA IL18 IL1A IL20RA IL21R IL3RA IMP4 IMPACT IMPDH2 ING3 ING4 INHBB INO80B INPP4B INPP5J INTS11 INTS7 IP6K1 IPO9 IQCE IQSEC2 IREB2 IRF2BP1 IRF7 IRF9 IRX5 ISG20 ISG20L2 ITGAE ITGB2 ITGB5 ITGB7 ITGBL1 ITIH2 ITIH3 ITPK1 ITPKC ITPRID2 JADE1 JADE2 JCAD JHY JMJD1C JMJD4 JPT1 JUN KALRN KANSL1L KANSL2 KARS1 KBTBD11 KBTBD4 KCMF1 KCNA5 KCNAB1 KCNAB3 KCNC4 KCND2 KCNG1 KCNH6 KCNJ8 KCNK12 KCNK3 KCNMA1 KCNMB4 KCNQ2 KCNV1 KCTD17 KCTD20 KDELR2 KDM3A KDM4B KDM4D KDR KDSR KEAP1 KHDRBS1 KHDRBS2 KHDRBS3 KHSRP KIAA0930 KIAA1549L KIF14 KIF17 KIF5A KIF5C KIFAP3 KIN KIT KITLG KLC1 KLF10 KLF13 KLF2 KLF3 KLHDC3 KLHL24 KLHL25 KLHL26 KLHL27 KLHL3 KLHL7 KLHL9 KLK12 KLRC3 KNOP1 KPNA1 KPNA3 KRABD4 KRT10 KRT14 KRT17 KRT75 L1CAM LAGE3 LAMA3 LAMB4 LAMC3 LAMTOR5 LAPTM4B LARP1 LARP6 LASP1 LBR LCN2 LCOR LDB2 LDLR LEMD3 LEP LETM1 LETMD1 LFNG LGALS2 LGALS9 LGI1 LGMN LHCGR LIAS LIF LIG4 LIMK1 LIMK2 LIN7C LLGL1 LMNA LMO2 LNPEP LOXL1 LPAR1 LPCAT3 LPGAT1 LPIN1 LRIG2 LRP10 LRP12 LRRC40 LRRC8E LRRFIP1 LRRK1 LRRN2 LRRTM4 LSM2 LSM3 LSM4 LTBP2 LTBP3 LUC7L LY6H LY86 LYPLA1 LZTR1 LZTS1 MACO1 MACROD1 MAFG MAGOH MALL MAN1C1 MAN2A1 MAN2B1 MAP1A MAP1LC3B MAP2 MAP2K2 MAP2K3 MAP2K5 MAP3K10 MAP3K3 MAP3K4 MAP3K7 MAP4K2 MAPK13 MAPK1IP1L MAPKAPK2 MAPT MARCKS MARCO MARK2 MATCAP2 MATR3 MAX MBNL1 MBTD1 MC4R MCAM MCF2 MCFD2 MCM10 MCM3AP MCOLN1 MCOLN3 MCPH1 MCUR1 MDC1 MDH2 MDM2 MDN1 ME2 MEAK7 MECP2 MED1 MED17 MED22 MED25 MEF2C MEF2D MEGF6 MELK METRN METTL13 METTL22 METTL2B METTL8 MEX3C MFAP2 MFF MGAT2 MGAT3 MGST2 MICAL3 MICALL1 MICU2 MIEF1 MIER2 MILR1 MINDY2 MITF MKLN1 MKRN1 MKRN2 MLEC MLST8 MLX MLYCD MMP1 MMP16 MMP17 MMP19 MMP2 MMP24 MMP27 MMP28 MNX1 MOAP1 MOB1A MOB3B MOBP MOCS1 MOK MOSPD1 MOSPD3 MPG MPI MPRIP MPZL1 MR1 MRGBP MRM2 MRPL12 MRPL17 MRPL23 MRPL33 MRPL42 MRPL58 MRPS16 MRPS18A MRPS30 MRPS33 MRPS35 MRTFB MSRA MST1 MSX1 MT1M MT1X MT3 MTA2 MTCH1 MTCH2 MTCL2 MTDH MTF2 MTG1 MTHFD1 MTMR11 MTMR2 MTMR3 MTMR4 MTNAP1 MTREX MTRF1 MTSS1 MTSS2 MTUS2 MVD MVK MX1 MXRA5 MYBL1 MYBL2 MYCBP MYCBP2 MYCL MYCT1 MYDGF MYF5 MYH11 MYH7B MYLK MYNN MYO10 MYO1C MYO1E MYO9B MZF1 MZT2A N4BP1 N4BP2L1 NAA50 NAALADL1 NAB2 NACA NAGK NAGPA NALF2 NAPA NAPG NARF NAT1 NAXD NCAM1 NCDN NCOA3 NCOA4 NCOA6 NDC80 NDEL1 NDST3 NDUFAB1 NDUFAF4 NDUFB1 NDUFB3 NECTIN1 NEK2 NELL1 NELL2 NET1 NETO2 NEU3 NEURL1 NEUROD2 NF2 NFATC4 NFE2L1 NFE2L3 NFKB1 NFKBIE NFKBIL1 NFU1 NFYC NHERF1 NHLH1 NHLH2 NHP2 NID2 NINL NIPBL NIT2 NKG7 NLRP3 NME3 NME6 NMI NMRK1 NOAZFP NOC2L NOC3L NOL11 NOP14 NOP16 NOTCH4 NOVA1 NOVA2 NOX4 NPEPL1 NPIPA1 NPR1 NPTN NQO1 NR1H2 NR3C1 NR6A1 NRCAM NRF1 NRIP2 NRP1 NRXN2 NRXN3 NSA2 NSG2 NSMCE4A NT5DC2 NTAQ1 NTF3 NTSR2 NUCB1 NUCLEOLIN NUDCD3 NUDT1 NUDT13 NUP107 NUP188 NUP205 NUP85 NUP88 NXPH3 NXPH4 NYNRIN OASL OAZ2 OCA2 ODF2 ODR4 OGFRL1 OGN OLFML2B OMD OR10H3 OR12D2 ORAI2 ORC1 ORC2 ORM1 ORMDL2 OSBPL2 OSER1 OVOL1 OXSR1 P2RX1 P2RX7 P2RY2 P4HA1 PA2G4 PACC1 PACS1 PACSIN3 PALLD PALM PALS1 PAM PAM16 PAOX PAPOLG PAPPA PARP3 PARP6 PATZ1 PAX8 PAXBP1 PAXIP1 PBRM1 PCBP3 PCDH7 PCDHA9 PCDHB6 PCGF3 PCID2 PCIF1 PCMT1 PCMTD2 PCNA PCNX1 PCSK7 PCYT2 PDCD1LG2 PDCL PDE1B PDE4A PDE7B PDE8A PDE8B PDGFB PDGFC PDGFRB PDHB PDHX PDIA2 PDIA3 PDIA5 PDK2 PDLIM4 PDP1 PDPK1 PDPR PDSS1 PDSS2 PDXDC1 PDXK PDYN PDZD2 PDZD7 PDZD8 PEBP1 PECR PEMT PEPD PERP PEX11A PEX12 PEX14 PEX19 PFAS PFDN2 PFDN4 PFDN6 PFKFB1 PFKFB2 PGAP4 PGM3 PGP PHB1 PHF10 PHF11 PHF3 PHGDH PHKG1 PHKG2 PHLPP1 PI3 PI4KA PI4KB PIAS3 PIAS4 PIEZO1 PIGA PIGC PIK3C3 PIK3IP1 PIK3R5 PILRB PIP4K2B PIP5K1B PIR PITRM1 PKD2 PKIA PKM PKP1 PKP2 PKP4 PLA2G12A PLAC8 PLAUR PLCB1 PLCB3 PLCG2 PLCH2 PLCL1 PLEKHA6 PLEKHG3 PLEKHG6 PLK1 PLOD3 PLPPR4 PLS1 PLXNA3 PLXNC1 PMAIP1 PMP2 PMPCA PMPCB PMVK PNISR PNP PNPLA6 PNRC1 POLA1 POLA2 POLB POLD1 POLD2 POLR2B POLR2C POLR2G POLR2H POLR2J POLR3D POLR3E POLR3G POMP POMT1 POMT2 POP5 PORCN POU6F1 PPA1 PPA2 PPARD PPCS PPFIA2 PPFIA3 PPIA PPID PPIH PPIP5K1 PPM1E PPM1G PPP1CA PPP1CC PPP1R13B PPP1R16B PPP1R37 PPP1R3A PPP1R8 PPP2R2B PPP4C PPRC1 PRAF2 PRAMEF10 PRDM10 PRDM2 PRDM5 PRDX1 PRDX3 PRDX6 PRELP PRKACB PRKAG1 PRKCG PRKCQ PRKG1 PRKN PRKRIP1 PRMT1 PRMT2IP PRODH PRPF3 PRPH2 PRPS1 PRR15L PRR36 PRR7 PRRC1 PSAP PSMA1 PSMA3 PSMA4 PSMA6 PSMB3 PSMC3IP PSMC6 PSMD10 PSMD12 PSMD13 PSMD3 PSMD6 PSMD8 PSME1 PSME3 PSME4 PSMG1 PSMG2 PSRC1 PTCD1 PTCD3 PTCH2 PTDSS1 PTER PTGDR PTGER2 PTGER3 PTGIR PTGS2 PTH1R PTK2 PTK2B PTP4A2 PTPN12 PTPN6 PTPN9 PTPRA PTPRB PTPRG PTPRH PTPRN2 PTPRR PTPRZ1 PTS PUDP PVR PWP1 QDPR R3HCC1 R3HDM2 RAB11B RAB11FIP2 RAB14 RAB17 RAB21 RAB27A RAB31 RAB40C RAB4A RAB5B RAB5C RAB6B RAB9A RABAC1 RABEP1 RABIF RAC1 RACK1 RAD21 RAF1 RAI2 RALGAPA1 RALGDS RALGPS1 RALYL RAMP2 RANBP3 RAP1B RAP1GAP RAP2B RAPGEF2 RARB RASGRF1 RASGRP3 RASSF7 RASSF8 RBBP5 RBBP7 RBFOX1 RBM14 RBM22 RBM25 RBM3 RBM34 RBM4 RBM41 RBM5 RBMS1 RBMX RBMX2 RCC1L RCN1 RCN2 RCOR1 RCOR3 RDH11 RECK REEP5 REL RELA RELB RERE RERGL RESF1 REXO2 RFC5 RFNG RGS11 RGS2 RGS3 RGS4 RGS6 RHBG RHEB RHOA RHOB RHOF RHOT1 RIC3 RIDA RIGI RIMS1 RING1 RIPK1 RIPOR1 RIPOR2 RIT1 RIT2 RLIG1 RMC1 RMDN1 RMDN3 RNASEH2A RND2 RNF103 RNF19A RNF208 RNF216 RNF25 RNF31 RNF4 RNF6 RNGTT RNMT RNPS1 ROBO1 ROGDI ROR2 RORC RPA1 RPA3 RPAP1 RPAP2 RPL10A RPL13 RPL13A RPL18 RPL23A RPL26 RPL26L1 RPL32 RPL35 RPL35A RPL36 RPL36AL RPL41 RPLP1 RPN2 RPP30 RPP38 RPP40 RPRD1A RPRD2 RPS15A RPS19 RPS21 RPS23 RPS27 RPS27A RPS29 RPS3A RPS6KA4 RPS6KA6 RRAD RRAGB RRAGC RRM1 RRS1 RSAD1 RSAD2 RSF1 RSL1D1 RSRC2 RTCA RTCB RTN3 RUBCN RUFY1 RUNDC3B RUSF1 RUVBL2 RWDD2B RXYLT1 RYR2 RYR3 S100A10 S100A11 S100A3 S100A5 S1PR1 SAC3D1 SAE1 SAFB SAP30L SASH3 SBF1 SCAF11 SCAMP4 SCAMP5 SCAPER SCEL SCN1B SCN3B SCN8A SCNM1 SCNN1A SCNN1D SCP2 SCYL2 SDAD1 SDC3 SDC4 SDHAF1 SDHB SDHC SEC13 SEC14L2 SEC23B SEC23IP SEC24A SEC31B SEC61A1 SEC61G SEC63 SEH1L SELENOT SELL SEMA3G SEMA4C SEMA4D SEMA4F SERBP1 SERINC3 SERPINB13 SERPINB3 SERPINB8 SESN1 SETD3 SETX SF1 SF3A2 SF3A3 SF3B2 SFN SFPQ SFXN1 SGCB SGCD SGF29 SGMS1 SGPL1 SGSM2 SH3BGR SH3BGRL3 SH3BP4 SHFL SHLD2 SHOC2 SHOX2 SHQ1 SIGLEC9 SIGMAR1 SIRT3 SIRT4 SKIC2 SKIC8 SLC10A3 SLC12A5 SLC14A2 SLC16A1 SLC16A2 SLC16A4 SLC16A6 SLC16A7 SLC17A6 SLC19A2 SLC1A4 SLC22A5 SLC25A13 SLC25A32 SLC25A38 SLC25A4 SLC25A5 SLC26A4 SLC27A2 SLC27A3 SLC27A6 SLC29A1 SLC29A2 SLC29A3 SLC2A11 SLC2A3 SLC2A6 SLC34A2 SLC35A2 SLC35A3 SLC35B1 SLC35F2 SLC37A4 SLC38A1 SLC38A10 SLC3A2 SLC46A3 SLC4A3 SLC52A1 SLC5A1 SLC5A6 SLC6A11 SLC6A12 SLC6A16 SLC6A9 SLC7A1 SLC7A8 SLC8A1 SLC9A1 SLC9A2 SLC9A6 SLFN12 SLIRP SLITRK2 SLITRK3 SMAD2 SMAD4 SMAD6 SMAD9 SMARCA2 SMARCE1 SMC2 SMC4 SMG5 SMG6 SMG9 SMPD2 SMS SMU1 SMUG1 SMURF1 SNAI2 SNAP25 SNAP91 SNAPC4 SNAPC5 SNCB SNRK SNRNP70 SNRPA1 SNRPB2 SNRPD1 SNRPD2 SNRPF SNRPN SNX11 SNX13 SNX17 SNX19 SNX2 SNX24 SNX27 SNX6 SOCS2 SOCS3 SORBS3 SORD SOX3 SP100 SP4 SPAG4 SPAG5 SPAG9 SPARCL1 SPAST SPATA20 SPATA2L SPATA7 SPC25 SPDL1 SPG11 SPG21 SPI1 SPIDR SPN SPOCK3 SPRR1A SPRY4 SPSB1 SPTAN1 SPTBN4 SPTBN5 SPTLC2 SQOR SRC SRCAP SREBF2 SRGAP3 SRM SRPK1 SRPRB SRRT SRSF3 SRSF4 SRSF5 SRSF7 SSBP1 SSR2 SSX7 ST3GAL5 ST6GALNAC2 ST8SIA3 STAG3 STAMBP STAR STAT2 STAT6 STC2 STIM1 STIMATE STK10 STK24 STK38L STK39 STK4 STMN3 STOM STRN3 STUM STX4 STX6 STXBP1 STXBP3 STYXL1 SUCLG1 SUCLG2 SUCO SUGCT SULT4A1 SUMO3 SUOX SUPT5H SUPV3L1 SUSD6 SUV39H1 SV2B SYK SYN1 SYNCRIP SYNDIG1 SYNE2 SYNGR3 SYNJ1 SYNM SYNRG SYPL1 SYT1 SZT2 TACC2 TACC3 TAF1 TAF10 TAF13 TAF1B TAF1C TAF2 TAP1 TAS2R16 TASL TASOR TATDN2 TBC1D30 TBC1D9 TBCD TBK1 TBKBP1 TBL2 TBX1 TBX21 TBXA2R TCEA1 TCEAL2 TCF12 TCF15 TCF7L1 TCN1 TCTA TCTN1 TDG TDP1 TDRKH TEAD3 TEP1 TESC TEX10 TEX14 TF TFAM TFB2M TFEB TFR2 TGDS TGFB1 TGIF2 THAP10 THAP7 THBS3 THOC2 THOC5 THY1 TIAL1 TICAM1 TIE1 TIMCC TIMM13 TIMM17B TIMP2 TIPARP TIPIN TIPRL TJAP1 TK2 TLCD3A TLE3 TLE5 TLN2 TLR1 TLR3 TMBIM6 TMC6 TMCC2 TMCO1 TMCO6 TMEM109 TMEM11 TMEM123 TMEM127 TMEM132A TMEM140 TMEM160 TMEM161A TMEM184C TMEM187 TMEM204 TMEM243 TMEM255A TMEM33 TMEM35A TMEM39B TMEM40 TMEM50B TMEM53 TMEM62 TMEM87A TMEM8B TMOD2 TMPO TMPRSS4 TMT1A TMUB2 TMX1 TNC TNFAIP3 TNFRSF10B TNFRSF17 TNFRSF25 TNFRSF9 TNFSF12 TNFSF14 TNIP1 TNKS2 TNN TNNI3 TNNI3K TNPO1 TNPO2 TNRC6B TOMM20 TOMM40 TOR1A TP73 TPM1 TPM2 TPRA1 TRAF1 TRAF3IP2 TRAF3IP3 TRAF5 TRAIP TRAK1 TRAK2 TRAPPC10 TRAPPC13 TRAPPC4 TRAPPC9 TRDMT1 TREM2 TREX2 TRHDE TRIAP1 TRIM13 TRIM15 TRIM2 TRIM21 TRIM22 TRIM24 TRIM26 TRIM28 TRIM29 TRIM45 TRIP11 TRIP13 TRMT2B TRNAU1AP TRO TRPM1 TSC2 TSC22D3 TSEN34 TSHZ2 TSKS TSLIG3A TSNAX TSNAXIP1 TSPAN6 TSPAN7 TSPAN8 TSPYL2 TSR2 TTC19 TTC22 TTC28 TTK TTLL1 TUBA8 TUBB TUBB3 TUG1 TUT7 TWF2 TYMP TYRO3 TYW2 U2AF1 U2SURP UAP1 UBA2 UBA5 UBA7 UBE2B UBE2C UBE2D2 UBE2E1 UBE2G2 UBE2Q1 UBE2S UBE2V2 UBE3B UBE3C UBQLN2 UBR4 UBXN2B UBXN7 UCHL5 UCP2 UEVLD UFD1 UFM1 UFSP2 UGP2 ULK2 UMPS UNC45A UNC5C UNG UPP1 UQCC1 UQCR10 USB1 USF2 USP1 USP15 USP21 USP22 USP33 USP36 USP49 USP6NL USP7 USPL1 UST UTP11 UTP14A UTP20 UTP25 UTP3 UXS1 VAMP1 VAMP4 VAMP7 VANGL1 VAPA VAV2 VAV3 VCAN VDAC2 VDAC3 VEGFD VEZF1 VGF VOPP1 VPS11 VPS13C VPS16 VPS52 VPS8 VPS9D1 VRK1 VSNL1 VWA1 VWA5A WASHC4 WASHC5 WBP2 WBP4 WDFY3 WDHD1 WDR12 WDR25 WDR37 WDR43 WDR44 WDR45B WDR46 WDR47 WDR7 WDR73 WFS1 WIPI1 WLS WNT5A WNT5B WNT6 WNT7A WRAP53 WRN WTAP WWC3 WWTR1 XDH XPA XPNPEP1 XPO1 XPO7 XRCC1 XRCC5 XYLT2 YIF1A YIPF3 YIPF5 YJU2 YJU2B YLPM1 YOD1 YTHDC2 YTHDF1 YTHDF2 ZBED4 ZBP1 ZBTB10 ZBTB22 ZBTB33 ZBTB39 ZBTB40 ZBTB7A ZBTB7B ZC2HC1A ZDHHC17 ZDHHC7 ZFAND6 ZFC3H1 ZFHX3 ZFP2 ZFP64 ZFPM2 ZFR2 ZFTRAF1 ZFX ZFYVE21 ZKSCAN3 ZMYM2 ZMYM3 ZMYND11 ZNF10 ZNF132 ZNF14 ZNF184 ZNF195 ZNF200 ZNF211 ZNF215 ZNF217 ZNF219 ZNF225 ZNF232 ZNF235 ZNF236 ZNF239 ZNF250 ZNF253 ZNF254 ZNF280B ZNF318 ZNF329 ZNF331 ZNF34 ZNF343 ZNF35 ZNF395 ZNF419 ZNF426 ZNF44 ZNF442 ZNF468 ZNF500 ZNF510 ZNF557 ZNF574 ZNF589 ZNF593 ZNF623 ZNF646 ZNF671 ZNF675 ZNF688 ZNF696 ZNF706 ZNF74 ZNF75D ZNF770 ZNF771 ZNF839 ZNF93 ZNHIT3 ZSWIM1 ZWILCH
